Source: Rummagene, which extracts columns of genes from supplementary tables. Genes are given as human symbols even where the study used another organism, and not in the table's order.

Genes (35): MRPL3, DARS2, TARS2, DNAJC19, OPA1, SPG7, MTO1, VARS2, CPS1, PUS1, MRPL12, GFER, RMND1, MRPL44, LARS2, MRPS16, AFG3L2, TSFM, RARS2, EARS2, TRMU, MFN2, MTRFR, SARS2, GFM1, HARS2, MARS2, FARS2, YARS2, MTFMT, TIMM8A, HSPD1, KARS1, AARS2, TUFM
Column: supp_8.6.509_DMM020438.pdf-3-H_s_genes
Caption: Supplementary Material

Paper: PMC4457039
